Paper: PMC9638015
Gene lists read by software from the paper's tables and supplementary files (Rummagene). Names were converted to human gene symbols, whatever the organism studied; row order is not kept.

Column: mmc5.xlsx-Sheet1-ENSG00000104341
Caption: Table S4. Ranking of genes according to G3/G4 metagene content, related to Figure 1
Genes (27): BTF3, CDHR1, COX7C, DCN, DPP7, EEF1A1, EIF3E, EIF3H, FTL, GSTP1, HLX, IFITM3, LDHB, LY6E, MYC, NACA, NPM1, PABPC1, PPA1, PRAME, SDC2, SERPINF1, SLC1A7, TKT, TOP1MT, TSPO, UQCRB
